Paper: PMC4336944
Gene lists read by software from the paper's tables and supplementary files (Rummagene). Names were converted to human gene symbols, whatever the organism studied; row order is not kept.

Column: srep08530-s2.xls-Figure_2_a_Summary-Unnamed_0
Caption: Supplementary InformationSupplementary Table 2
Genes (5): VPS37A, RCN2, VPS28, PTPN13, NFKB1

Column: srep08530-s2.xls-2_a_H-TNIP2_1-429-Unnamed_0; srep08530-s2.xls-2_a_H-TNIP2_1-429-Gene; srep08530-s1.xls-Halo-TNIP2_transient-Unnamed_0; srep08530-s1.xls-Halo-TNIP2_transient-Gene
Caption: Supplementary InformationSupplementary Table 2
Genes (264): PFN1, CANX, SPTAN1, SNRNP200, SEC13, HMGB1, DDX3X, TPI1, UBAP2L, EDC3, ATP5F1A, DCD, HSPD1, LDHB, VCP, SNRPD1, DNAJB11, TUBA8, PHGDH, SUPT5H, COPB2, MAGED1, RUVBL2, EEF1B2, KRT2, HSPA1A, DNAJC10, HADHA, NACA, PEF1, EEF2, MVB12A, TMPO, EEF1G, CPSF4, PPP1CC, CCT4, RBMX, LMNB1, KNSTRN, SMU1, KHSRP, BAG4, GAPDH, RPLP2, HSPH1, ATG9A, SERBP1, MIA3, ALDH1B1, GIGYF2, CSNK2B, KHDRBS1, HNRNPA2B1, SIPA1L1, NONO, PRMT1, WDR6, KRT5, PPP2CA, COLGALT1, ECI1, HSPB1, PDHA1, PUF60, TIMM8A, ATP1A1, TUFM, KRT10, BCKDHA, TUBA1A, DCTN2, YWHAZ, SMARCC1, WDR33, CAD, TSG101, TBK1, MATR3, PRKDC, SLC25A3, ZNRD2, PGRMC1, KRT14, P3H1, TRIP6, RPSA, P4HB, TUBA1C, TOM1, TRIM27, KRT6C, STRAP, MTREX, POLR2A, DYNLL1, AIFM1, CAPN2, YWHAE, LGMN, SAMHD1, NDUFA5, NDUFS1, RELA, RUVBL1, VPS37C, VPS37A, PPP1CA, CUTA, ATP5F1B, VPS37B, RBBP4, RANBP2, POLR2B, ATP6V1B2, PLOD1, ATP2A2, TCP1, EIF4A3, HNRNPF, PRDX1, PSMC3, NUP160, TUBB4B, HNRNPH2, CALM3, HNRNPK, NCKAP5L, TUBB, SKA1, CPSF7, LTBP4, TUBA1B, EIF4A1, PCBP2, CDK5RAP2, STK11IP, HSP90AA1, KRT9, TNRC6B, MIF, TUBB3, SEC23A, XRN2, HSPA9, SEC16A, HSPA8, FLNA, HNRNPH3, PRRC2A, SF3B3, ATP5PD, NFKB2, P4HA1, DCAF7, POLR2D, SPAG9, KRT6B, ANP32A, CKB, CRTAP, SEC24B, PPP1CB, TARDBP, COPA, NAP1L1, HNRNPUL1, FIP1L1, PPIB, YTHDF2, RPLP1, DYNC1H1, DHX9, MYH9, SLC1A5, DOCK7, AMOT, DNAJA2, CPSF3, TNIP2, HSPA4, BCLAF1, HSP90AB1, EEF1A1, NUDT21, KRT1, KPNB1, TRIM28, GNB2, DCP1B, NPM1, HSPA5, LSM2, USP9X, YLPM1, ATAD3B, UBAP1, C1QBP, RBM39, FYCO1, CDK1, PHB2, DCP1A, KRT6A, ENTR1, HNRNPU, MDH2, DCTPP1, COL18A1, RBBP7, CCT8, PABPC1, DSP, RPS28, CLTC, ZNF318, AKAP8, HELZ, CLTA, DYNLRB2, PLK1, EIF3A, RANGAP1, EIF4B, CTNND1, ENO1, ACTB, SNRPD2, WBP2, CPSF6, IRS4, PCBP1, WDCP, MYL6, VPS28, PJA2, LZTS2, SNW1, DDX17, CPSF1, TUBB2B, HSPA4L, HNRNPH1, SFPQ, PSAP, DUT, SCFD1, SLC25A5, NFKB1, CIP2A, VWA8, RCN2, CPSF2, FASN, GSTP1, LDHA, SMN2, PTPN13, NUCLEOLIN, RPL23, PDCD6IP, DNAJA1, BIRC6, PKM

Column: srep08530-s2.xls-2_a_H-TNIP2_253C-Unnamed_0; srep08530-s2.xls-2_a_H-TNIP2_253C-Gene
Caption: Supplementary InformationSupplementary Table 2
Genes (125): EIF3A, HNRNPF, TXN, TUBA8, SLC25A5, ENO1, PPIA, BAG3, LDHA, TPR, TUBB, PYCR2, KRT14, PCBP1, HSPA1A, PSMD1, TMPO, ACTB, C1QBP, ATP1A1, P4HB, CCT8, CCT3, CANX, COPA, CALM3, CCT6A, EIF4A1, CLTA, PHB2, TIMM13, KRT9, KRT6C, HSPA8, PRDX1, ECI1, TUBA1A, DUT, ELOB, CSTB, RBBP4, KRT6B, HSP90AB1, MYH9, SNRPD1, VCP, HNRNPK, SLC3A2, KRT6A, TCP1, SFPQ, MARCKS, CAD, PHGDH, PSMC6, MIPOL1, HNRNPH1, EEF1G, SLC25A4, SERBP1, LDHB, HSPA4L, HNRNPM, CDC37, NONO, EEF1A1, COPB2, SLC25A6, EEF2, MYL12B, NPM1, TUBA1B, STOML2, GANAB, DNAJC10, PSMC1, SDHB, HSPE1, EEF1B2, AGK, RPLP1, HSPH1, SRRM2, PTPN13, DYNLRB1, MYL6, PSMD2, KRT2, SDHA, NUCLEOLIN, YWHAE, MIF, ATP5F1A, CSE1L, MAP4, ATP5PD, EIF4A3, STXBP4, PKM, KRT1, CCT2, RPS3, CLTC, TUBB4B, TUBA1C, HSPD1, CCT5, RPSA, EIF3B, PSMC2, RPS28, KRT16, DCTPP1, KRT10, TNIP2, PSMC3, TIMM8B, HSPA4, HSPBP1, HSPA9, SSBP1, MARCKSL1, AMOT, HSP90AA1, HSPA5

Column: srep08530-s2.xls-2_a_H-TNIP2_343C-Unnamed_0; srep08530-s2.xls-2_a_H-TNIP2_343C-Unnamed_34
Caption: Supplementary InformationSupplementary Table 2
Genes (214): SKIC8, TCP1, VIM, PPP1CB, CDC37, PQBP1, RCC2, NAP1L1, HSPD1, TUBB4B, TRIM28, SNRNP200, EIF3I, MYH10, GAPDH, CALM3, RANBP1, EIF4A3, ANKLE2, CPSF3, HNRNPA2B1, EIF3L, ACTB, TXN, RPS15, TUBB2B, C1QBP, KRT10, EIF4H, ECHS1, SCAF4, PGRMC1, EIF3E, COX6B1, EIF6, DNAJA1, CBX5, HSPA9, TAF10, BAG3, NIPSNAP2, EEF1A1, TUBB, PDIA4, GDI2, HSP90AB1, RPLP1, HSPBP1, BANF1, PGAM1, SNRPD1, P3H1, PKM, YWHAZ, ATP5PF, TPR, CUTA, P4HB, SUB1, CRTAP, HSPA6, GNB1, ALDOA, PGK1, MIPOL1, ATP5F1A, RPL27, STXBP4, DDX3X, KRT2, PRDX3, HSP90AA1, SERPINH1, ATP5F1B, EEF2, YARS1, TKT, PSMD14, DYNC1H1, PRDX1, OGDH, RPS28, NUDT21, TAF8, NACA, FLNA, CSTB, HNRNPL, PCBP2, NAXE, HMGB1, CANX, HNRNPM, EIF3F, GNAI2, PPIH, HSPA1L, TUBA1C, KRT9, PPIA, HSPH1, DNAJC10, LMNB1, DNAH5, DCTPP1, MYL6, STMN1, GANAB, SET, EIF3A, ACLY, ACTA1, HSPA4, HNRNPH1, TSC1, GSTP1, EEF1B2, SPTAN1, NOLC1, HSPA5, NPM1, PCBP1, ENO1, MCM3, HNRNPA1, CLTC, SNRNP40, CYCS, PRKDC, OAT, EIF1AX, NUCLEOLIN, VCP, CWC27, ATP5PD, TAGLN2, EIF5A, KRT1, PHB1, TUBA1B, PSMC4, SRSF1, MIF, PTPN13, SERBP1, LDHB, KPNA2, DEK, ACTN4, ECI1, PHGDH, TUBA1A, IRS4, DYNC1LI1, TPI1, KPNB1, PUF60, STIP1, TNIP2, EIF4A1, ELOB, PDIA6, SPTBN1, XRCC5, PFN1, PPIL4, EEF1G, CTTN, SNRPD2, BTF3, SRRM2, GPX1, GATD3, HNRNPK, HSPA2, EIF3B, NIPSNAP1, YWHAE, TUBB3, EIF4B, HADH, HSPA4L, PRMT5, CKB, NONO, DLST, SUMO3, PPIF, CPSF6, PABPC1, CALR, CD2BP2, AMOT, MYL12B, OAF, PPIB, GRPEL1, KRT14, SMU1, WDR82, SEC23A, SFPQ, BAG4, RPS3, CRKL, HSPA1A, HNRNPF, MATR3, RUVBL2, ERH, HSPA8, RUVBL1, RO60, DLD

Column: srep08530-s2.xls-2_a_TNIP2-Halo-Unnamed_0; srep08530-s2.xls-2_a_TNIP2-Halo-Unnamed_38
Caption: Supplementary InformationSupplementary Table 2
Genes (344): TPM3, RBBP7, PJA1, WTAP, PKM, CLINT1, MAGED1, KRT5, KPNB1, HNRNPU, PRDX2, KPNA2, NUCLEOLIN, EIF4B, SNRPF, PEX5, DYNLL2, NUDT21, CPSF4, DNAJA1, STK11IP, NACA, SART1, CTTN, ALDOA, HSP90AA1, TFG, PJA2, PCBP2, EIF3CL, PPP6R1, DDX42, PRKCSH, EMD, VWA8, MTREX, WDR26, CPSF2, VPS28, SMN2, SOD1, ZNRD2, SNRPA1, COLGALT1, RO60, HNRNPK, PABPC4, PDIA3, IMPDH2, ENO1, RAB1A, VIM, MARCKSL1, PPFIA1, TIMM8A, FIP1L1, MIB1, YWHAG, TSG101, POLR2M, SART3, ENTR1, NAP1L1, MATR3, PLOD3, MYL12B, MTPN, YBX1, LUC7L3, UBAP2L, TPR, EIF4H, CLTA, GAPDH, RBM12B, RBM10, USP9X, TUBB, RPLP2, COPB2, KHDRBS1, NKRF, EEF1B2, CALR, ACTB, RSRC2, DLD, EIF3B, SRRT, DHX9, TUBB2B, DICER1, DYNC1I2, DCTPP1, DLST, DDX3X, POLR2H, DUT, UBR5, LSM2, ECI1, PCNA, VPS37C, LDHB, TMF1, FLNA, CCT4, SEC16A, NUCKS1, CDR2, GPI, C1QBP, GPN1, NCKAP5L, VCP, RAB1B, TCP1, RPLP0, TUBA1B, KRT10, TKT, HMGB1, ACTR1A, ELOC, TPI1, RPS14, MAPK6, DCTN1, HNRNPM, CPSF1, AIFM1, SF3B2, KRT2, RBM14, HSPD1, KRT9, SUB1, PLOD1, SRSF3, PDCD6IP, HSPA4L, CAD, RPSA, ERP44, EIF3A, RANBP1, RELA, DEK, TNIP2, RPL4, DDX46, RUVBL1, GRWD1, ATP5F1A, CDC37, POLR2D, GSTP1, YWHAE, HNRNPH3, NFKB1, RUVBL2, PUF60, ATP5IF1, SNRPD2, PRKAR2A, HNRNPAB, NUMA1, SSBP1, RDX, TUBA1C, LMNB1, SPTAN1, EEF1G, EIF5A, HSPA9, CCT2, ST13, BCLAF1, NONO, DAP3, P4HA1, CEP55, C11orf58, MIF, LARP1, NPM1, AIP, POLR2B, VPS37B, HSP90B1, PDIA4, DYNC1H1, SNRPD1, HNRNPA1, PCBP1, SCAF4, PPP6R3, AKAP8, YWHAB, GRIP1, CYCS, RPS3, CKB, H2BC3, WBP2, CPSF7, LARS1, CPSF6, OAT, SERBP1, CALM3, TUBB4B, PPIA, DHX15, RCN2, EIF2S1, HSPA4, CSTF2, TOM1, RBM39, CRTAP, EIF4A1, HSPH1, CBR1, XRN2, PHGDH, PRRC2A, BIRC6, RPLP1, ARHGDIA, HELZ, DCP1A, PRDX1, SPTBN1, TRIM28, KHSRP, HSPE1, LTBP4, PABPC1, SMU1, CIP2A, DYNLRB1, PDIA6, CRKL, KRT1, BAG4, EWSR1, HNRNPF, AMOT, HSPA8, PPIB, TAF10, UBAP1, CCDC97, IRS4, GPRASP2, DYNC1LI1, RBM4, KPNA1, DDX17, SRRM2, CD2BP2, ITCH, FASN, ATP5F1B, YWHAZ, ACTA1, DYNLL1, HSPA5, WDR33, TARDBP, CTNND1, SNRNP200, HNRNPH1, WDCP, EEF1A1, TUFM, FUBP1, HNRNPH2, HNRNPA2B1, SEC13, RRM1, RBMX, RANBP2, HTATSF1, PFN1, SLC25A3, SUPT5H, HNRNPUL1, STRAP, PGK1, CANX, MAP4, FKBP4, MFAP1, KRT14, EZR, CWC27, CALD1, VPS37A, PEF1, DNAJC10, FYCO1, EEF2, JMJD6, PRKDC, POLR2A, CAPZA1, DDX5, DNAJA2, LGMN, TBK1, MDH2, GLRX3, EIF1AX, CFL1, HSP90AB1, ERH, GIGYF2, PPIL4, PGRMC1, YLPM1, NFKB2, MTHFD1, RAN, P3H1, TUBB2A, RPL29, TNRC6B, P4HB, GPN3, DCAF7, CCT6A, RPS28, CPSF3, LUC7L2, AMER1, HSPA1A, LDHA, SAV1, CLTC, TUBB6, HMGB2, TMPO

Column: srep08530-s2.xls-2_a_TNIP2_no_valine-Unnamed_0; srep08530-s2.xls-2_a_TNIP2_no_valine-Unnamed_34
Caption: Supplementary InformationSupplementary Table 2
Genes (256): SEC13, C11orf58, ECI2, SRRM2, RBM14, AMOT, MYL6, HNRNPH2, YWHAE, P4HA1, KRT1, HNRNPK, CPSF6, RBBP7, PLOD1, ACTR1A, CCT7, HNRNPF, NUDT21, CPSF1, NACA, SYMPK, DYNC1I2, TUBB6, BAG3, HNRNPH3, ATP5IF1, EIF5A, H4C15, MATR3, RANBP2, DNAJA2, PCBP1, NFKB1, DLD, EIF4H, CAD, ATP5F1A, MIF, ACTB, POLR2E, KRT5, CLTC, KRT36, CALM3, HSPE1, PRKDC, EIF3D, LGMN, TUBA1C, SUMO3, PIN1, SNRPD2, HSPA9, NUCLEOLIN, PDIA4, FIP1L1, KPNA2, CPSF7, PDCD6IP, EEF2, CIP2A, KRT85, HSP90AB1, PSMD3, KPNB1, TUBB4B, TUBA1B, KRT40, AIFM1, CCT2, RANGAP1, DENR, PSMC1, DDX17, SNRPF, TIMM8A, ATP5PF, JUP, KRT9, SLC25A5, KRT83, ECI1, SNRNP200, SKP1, SERBP1, IRS4, HNRNPUL1, DNAJB11, KRT2, SMN2, DUT, CCT6A, CCT8, RBMXL1, TNIP2, UBAP2L, IMPDH2, TXN, YWHAB, ERP44, SEC16A, EIF3L, RUVBL1, DYNC1LI1, TCP1, MYH9, TUBB3, STRAP, HOOK1, EIF3B, EEF1G, RBM12B, TUBB2B, SEC24B, RBM39, UBAP1, DYNLRB2, KHSRP, PUF60, COLGALT1, CSE1L, HSP90AA1, EMD, DCTN1, HSPA8, TPR, CALR, SFPQ, FLNA, HMGB1, H2BC3, DDX3X, DNAJC10, HSPH1, KHDRBS1, PKM, YBX1, EEF1B2, YWHAZ, NKRF, RPSA, KRT82, AKAP8, YLPM1, EIF4B, PHGDH, PRKAR2A, CCT3, ERH, TUBA1A, DCD, CTNND1, CBR1, SEC23A, CDC37, KRT10, VIM, BAG4, PSMD2, PJA2, C1QBP, WDR33, TPI1, RCN2, VWA8, HNRNPA1, EIF3A, TMPO, HSPD1, TUBA4A, TUBB, PCBP2, HSPA4, LDHB, LUC7L2, HSPA4L, RANBP1, SNRNP70, TSG101, MAGED1, CRKL, DCTN2, CHD4, CTTN, DYNLL1, HNRNPH1, PEF1, PTMA, SAV1, DCP1A, SUPT5H, P4HB, HSPA5, KRT37, MVB12A, ATP2A2, ATP1A1, MCCC2, DYNC1H1, EEF1A1, DNAJA1, CFL1, KRT14, PPFIA1, CRTAP, VPS37C, PLOD3, CCT4, SSBP1, KRT35, DCAF7, CACYBP, MARCKSL1, PABPC1, TIMM13, PRRC2A, EIF1AX, RPLP2, NPM1, CPSF3, CSTF2, HSPA1A, CEP170, RPS28, SMC4, PRDX1, PSMB1, KNSTRN, RUVBL2, VPS37B, NAP1L1, P3H1, CKB, CCDC6, VPS28, ENO1, MYL12B, CDK5RAP2, GSTP1, PPIB, PDIA6, PPIA, PRKCSH, KRT31, MTREX, TUBB4A, PPP2CA, VCP, ATP5F1B, CPSF2, KRT86, SMU1, PPP2R1A, PSMB5, GIGYF2

Column: srep08530-s2.xls-2_a_TNIP2_253C_no_valine-Unnamed_0; srep08530-s2.xls-2_a_TNIP2_253C_no_valine-Unnamed_34
Caption: Supplementary InformationSupplementary Table 2
Genes (225): ACTR10, PSMD2, U2AF2, ATP5F1B, RPS12, PDIA6, HSPH1, PSMD14, CANX, PRDX4, EIF4H, NONO, PGK1, CRTAP, RANBP1, KRT9, HNRNPM, TXN, TXNDC5, PSMB5, ENO1, FLNA, CALM3, KPNB1, PSMC6, PYCR3, PGRMC1, ZNRD2, TPR, HMGB1, TUBB, HSP90AB1, TUBA1A, DCTN1, CCT8, PSMC4, SFPQ, COPB2, C1QBP, NAP1L1, DYNC1H1, TUBA1B, TRIM33, CCT2, PAF1, MLST8, P3H1, PSMC3, MYL6, TRIM28, PSMD1, SKIC8, DYNC1I2, RPS27, PSMD13, PDIA4, HSPD1, PYCR1, AKAP12, MYH9, BAG3, TUBA1C, PSMC2, TSC1, ATP5PF, PCBP1, CHUK, PPIB, PPP1CA, IRS4, PPP2R1A, FLNB, HNRNPH1, PSMB4, ELOB, EIF4A3, NACA, PLOD1, CCT7, RPS15, HSPA8, KRT10, CWC27, THOP1, PRKAR2A, PSMD6, HSPA1A, RUVBL2, NPM1, EEF1G, TNIP2, PSMD3, PSMD10, BOLA2B, MYL12B, RPS28, PHGDH, HSPE1, PSMC5, PPP2CA, ACLY, TCP1, CCT3, DCD, EEF2, BAG6, DYNLL1, EIF3G, ACTB, PLK1, SART3, EIF4A1, MARCKSL1, STMN1, IKBKG, PSMD11, SNRPD1, PSMD12, CLTC, PSMC1, PUF60, DCTN2, MAP4, YWHAZ, RBBP4, LDHB, CSTB, HSPA2, HSPA9, DUT, PSPC1, EPRS1, GRWD1, BAG4, ECI1, PSMD7, P4HB, NOLC1, HDAC2, HNRNPK, RPS7, CRKL, PYCR2, PPIA, HSP90AA1, EIF1AX, COPE, EIF5A, TIMM8A, CCT5, ATP5PD, RUVBL1, ATP1A1, ADRM1, HNRNPF, NCAPH, MDH2, SMC2, EEF1A1, SET, GAPDH, CAD, FASN, TAGLN2, CDC37, EWSR1, YWHAE, EEA1, MIF, PSMA6, TMPO, TUBB4B, NUCLEOLIN, PSMB7, HSPA4L, PRDX1, SSBP1, SDHA, FHL1, PPIL4, KRT2, TIMM13, IMPDH2, TUBA8, TARDBP, CCT4, KRT1, DYNC1LI1, GPX1, EIF3CL, EIF3B, PRKDC, ACTR1A, GSTP1, BIRC2, RPSA, HSPA4, ATP5F1A, TUBB2B, CAPZA1, HNRNPH2, STUB1, DCTPP1, DCTN4, GRPEL1, LUC7L2, DNAJC10, HUWE1, PFN1, KRT14, CCT6A, PSMB6, AIP, LMNB1, WDR77, EEF1B2, HSPA5, EIF3A, CKB, RPS3, PCBP2, DNAJA1, AMOT, VCP, PRKCSH

Column: srep08530-s3.xls-1_Halo-JUN_FDR_0_01-Unnamed_0; srep08530-s3.xls-1_Halo-JUN_FDR_0_01-Unnamed_33
Caption: Supplementary InformationSupplementary Table 3
Genes (188): P3H1, RPL19, BANF1, ATXN2, C1QBP, HNRNPH1, RPL35, RPL23, KRT9, RPL7A, RPL8, RBMX, SET, FUBP3, HNRNPA1, RPL29, PABPC1, DDX21, RPL10, PCBP1, RPA1, MOV10, FAM120A, ALYREF, PUF60, SSB, RPLP2, DDX17, RPS13, RPL21, LRRC59, RPL11, TJP1, RPS26, TUBA1C, RPL37A, RBBP7, JUN, FXR2, RPLP1, PYM1, HNRNPU, TUBA1A, RRP1B, LARP1, XRCC5, H1-2, NAP1L1, RPL38, SYNCRIP, NUCB2, HNRNPAB, G3BP1, RPL24, SERBP1, MAGI1, UBE2O, CSNK2B, LUC7L, DDX3X, DLG1, PABPC4, RPS11, RPL28, THRAP3, HNRNPK, DHX29, ILF3, IPO7, RPL23A, HADHA, RPL31, H1-10, EEF1B2, RPS28, NPM1, RPL30, HNRNPA0, MPP7, PPM1G, CDC5L, RPS19, PWP1, RPS7, RPS27, EMD, HNRNPA2B1, PTBP1, RPS23, MIF, RPS9, ATF2, RPL27A, GRWD1, COP1, RPL13, RPL26, RPL6, SFPQ, PARP1, RPS3, RPL7, RPL17, EIF1AX, RPL35A, HNRNPD, RPS6, RPS15, CAPRIN1, LIN7C, RPSA, HSPD1, SNRPD2, SRPK1, TBL2, DHX30, RPL3, DDX5, UPF1, TMPO, RPL18, FXR1, SSBP1, MATR3, HNRNPF, LUC7L2, RPS4X, TJP2, PRKDC, RPL15, NUCLEOLIN, HSPA9, NUFIP2, RPS27A, H4C15, RPS24, HSP90AB1, RPL5, RPL10A, KRT10, RPLP0, ZC3HAV1, SART1, RPL36, RPL18A, HSP90AA1, IGF2BP1, FMR1, RPS3A, ACTB, EEF1A1, NAP1L4, ATF7, YBX1, PPIB, RPL4, LNX2, MTDH, DHX9, RPL12, ELAVL1, RPL14, RPS5, HSPA8, HSPA1A, HNRNPA3, RPL32, NOP2, CREB5, HNRNPR, HSPA5, TUBB, XRN2, HNRNPM, RPS10, STRBP, YBX3, NACA, ZFR, RPS2, RPS8, RPS14, KRT1, NONO, G3BP2, IGF2BP3, RPL9, TUBA1B

Column: srep08530-s3.xls-2_Ribosomal_contam_removed-Unnamed_0; srep08530-s3.xls-2_Ribosomal_contam_removed-Unnamed_34
Caption: Supplementary InformationSupplementary Table 3
Genes (60): UBE2O, COP1, YBX3, JUN, LUC7L, SYNCRIP, PTBP1, DHX30, RBMX, ELAVL1, IGF2BP1, LARP1, HNRNPAB, NPM1, LIN7C, G3BP2, ATF2, FXR1, DDX5, DDX21, IGF2BP3, HNRNPD, NUFIP2, HNRNPM, CREB5, NUCLEOLIN, HNRNPA3, H1-10, NONO, HNRNPA0, G3BP1, PABPC4, PABPC1, SSB, NUCB2, MOV10, CAPRIN1, MATR3, DLG1, SFPQ, PWP1, YBX1, BANF1, H1-2, SART1, SRPK1, FXR2, HNRNPA2B1, TJP1, LNX2, ATF7, MAGI1, NOP2, TBL2, TJP2, PPM1G, PYM1, HNRNPA1, RPA1, MPP7

Column: srep08530-s3.xls-3_Halo-JUN_top_20_summary-Unnamed_0; srep08530-s3.xls-3_Halo-JUN_top_20_summary-Unnamed_35
Caption: Supplementary InformationSupplementary Table 3
Genes (18): NONO, PABPC4, NUCB2, DDX5, G3BP1, LIN7C, TJP1, BANF1, PABPC1, MPP7, HNRNPA3, JUN, DLG1, HNRNPA0, MOV10, SSB, TJP2, PYM1

Column: srep08530-s3.xls-4_Valine_removed_Figure_4_b-Unnamed_0; srep08530-s3.xls-4_Valine_removed_Figure_4_b-Unnamed_40
Caption: Supplementary InformationSupplementary Table 3
Genes (8): TJP1, MPP7, LNX2, JUN, MAGI1, DLG1, LIN7C, TJP2

Column: srep08530-s1.xls-Halo-TNIP2_stable-Unnamed_0; srep08530-s1.xls-Halo-TNIP2_stable-Unnamed_23
Caption: Supplementary InformationSupplementary Table 1
Genes (599): EIF4A1, COPZ1, HSPA5, CALM3, PSMC3, AP3D1, RPS6, NPEPPS, HSPA4L, LAS1L, NEK9, SYNCRIP, ACAT1, NSF, PCM1, DDX17, LSM2, SLC25A13, DHX9, ATP5PD, SERPINH1, PSMB7, ALDH3A2, ATIC, CFL1, SKA1, KTN1, HYOU1, CDK11A, SEC23A, NNT, XRCC6, PRPF8, CPSF6, AP1M1, EIF3A, KRT8, PFKM, PHB2, CAPN2, RNH1, PSMB1, PABPC4, CTPS1, RPS19, FLOT1, CCAR2, MYH9, RPS12, GPN3, YWHAQ, STXBP4, ILF2, RPS10, EFTUD2, DDX3X, WDR1, PSMA7, PRKDC, PDIA3, GLRX5, H4C15, MRPL53, TUBA8, HSP90AB1, CUTA, EEF1A1, RPS8, RPL19, EIF6, AARS2, COPG1, TIMM13, MAT2A, RBM39, RANGAP1, TXN, TRAP1, USP9X, SMN2, SHMT2, PSMA6, NPM1, RPL21, CLTA, RPS18, PLAA, MAT2B, HACD3, PTMA, SUB1, HSPH1, XPO5, GOT2, ATP6V1A, WDR81, LAMB1, EEF1G, CBR1, PCBP2, ACACA, YBX1, SSR4, KDM1A, DHX15, SPTAN1, LARS1, P4HA1, EIF4B, ARCN1, SSBP1, DNAJA2, ACOT2, USP14, DNAJB11, ABCE1, TUBB6, ALDH1B1, JPT1, KRT1, GLO1, PKM, HSP90B1, POLE2, DCTN2, LRBA, NCKAP5L, HMGB1, MRPL12, ADSL, ACTR1A, AKAP12, PEG10, MCM7, EIF2S2, MCM4, VWA8, PLS3, SNRPN, SELENOF, MYO1C, SCFD1, APEH, ACTR3, ACTR2, SKP1, DARS1, CANX, TUFM, BTF3, CWC27, UQCRC2, NFKB2, DPYSL3, PSMB5, PSMB4, SKIC8, SRP14, RPS3, PSMA2, SMC4, LRRC47, EIF3L, ECI1, HSPD1, EIF1AY, ELOC, MAP1B, TCP1, CDC5L, CS, EIF3D, RTCB, RPL4, SRRM2, PAFAH1B3, KRT10, HSPA9, MT-CO2, RPLP2, FASN, ECD, XRCC5, SPTLC2, PYCR2, MAP3K8, ATP5F1B, DCD, ARPC3, PPP6R3, SART3, HSPA4, CRMP1, RPS7, SUCLG1, TIMM50, TUBA1B, CETN2, HDAC2, ASNS, BASP1, YLPM1, YWHAB, SEC24C, DDX42, RANBP2, NCAPH, PRDX1, GPKOW, GAPDH, VPS37B, CYFIP2, PYCR3, STIP1, PHB1, DLAT, P4HB, NAP1L1, LGALS3BP, COPB1, RPL23, ATP5PF, HSPA8, SLC25A6, CDK1, HNRNPA1, ECH1, TFRC, MYL12B, NF1, RAD21, CD2BP2, OTUB1, FLNA, HNRNPH2, KHSRP, ECHS1, HADHB, SEC23B, RPL27A, DSP, KCTD12, MIPOL1, NUMA1, PSME3, PPIB, TUBB, CNOT1, PSMC6, UBR4, PDCD6IP, SERBP1, SNRPD1, PSMD2, PFKL, IGF2BP1, RPLP0, VPS37A, TKT, MYL6, SLC25A11, CCT2, CFL2, CKB, TUBB2A, HADHA, LDHB, LBR, EEF2, EPRS1, NME1, POLR2H, YWHAE, PFN1, SUPT5H, PAFAH1B1, PGM2, DDOST, AHSA1, HNRNPM, TRIP13, PHAX, NFKB1, NINL, MIF, TPM3, TUBA4A, EIF2S1, C11orf58, MCM5, PPP2R2A, HSP90AA1, FKBP4, ATP5PO, DNAJA1, PSMA1, GIGYF2, RPS14, NME1-NME2, HLA-A, HNRNPD, SART1, ERP29, HDHD2, SKIC3, RPN2, ACSL4, RPL18, RPL10, PRKCD, GCN1, ECHDC1, NUCKS1, CHCHD3, SNRPC, KPNA3, PHGDH, HACL2, CKAP4, TPR, MTREX, STRN4, HSPE1, ELOB, PCNA, ACLY, PDS5A, NUP85, RELA, PSMC4, SUMO3, RPS15A, KPNA2, LLGL1, AIMP1, BIRC6, PFN2, KPNB1, ITCH, SRSF11, PPT1, HSPA1A, DICER1, DYNC1I2, DDX41, BAG2, MDH2, GART, PPIA, RPS3A, TRIM28, ATP2B1, PREP, JUP, PPWD1, EIF3B, YWHAZ, SCAF4, HSD17B10, WDR91, GNAI3, TMPO, AK3, RPL5, MATR3, PCK2, NONO, PSMD3, SEC16A, FARSA, SMU1, DYNLL1, LTA4H, IRS4, PTPN13, FYCO1, NSUN2, ENO1, ITPA, EZR, UBE2O, PSMB3, CCDC97, AIFM1, MPI, VCP, EEF1B2, HDHD5, LSR, RUVBL2, NACA, KRT5, VPS37D, CCT5, RPS23, POLR2E, TUBA1C, EIF4H, YBX3, TAGLN2, DCTN1, PSMC2, PRDX2, EMC1, GLUD1, MSH2, SNRPD2, APRT, MTHFD1, IQGAP1, SFPQ, ACTN4, RRM2, COPB2, GFPT1, AP1S2, RPLP1, CAND1, DYNC1H1, MDH1, UBR5, SSR3, COPE, P3H1, ACAA2, CCT6A, PGM1, MDN1, CAST, EEA1, STRN, ERO1A, DDX21, NUP93, EIF3CL, PGRMC1, PGAM1, RPL13, PDHB, POLR2B, ERAL1, PSMB2, GMPS, NUP133, CDC37, ARPC5, MYO6, RPA1, SNRPD3, KRT2, PGD, GNB2, CCT4, UBAP1, IGBP1, CDKN2A, DIP2B, ACTA1, NAXE, PUF60, POLR2A, KRT16, PEF1, LUC7L2, HNRNPL, SF3B3, UBE2V1, GPI, TNIP2, COPA, PGK1, RPN1, PSMC1, WBP2, LDHA, VARS1, SFXN1, TCOF1, GNAI2, CALR, HUWE1, ATP5PB, EIF5A, ACO1, UBA2, RACK1, H2BC12, SLC1A5, VPS16, H1-2, RPS16, ATP6V1B2, TARS2, NDUFV2, CAPZB, STRAP, RBBP4, MIA3, VPS28, PPP2CA, ACADM, MSH6, PRKAR2A, DIAPH1, MCM6, POLR2D, ALDH18A1, DNAJC10, HNRNPK, SET, ATP5F1A, CPSF1, KRT9, RCN2, PFKP, ERH, SUCLG2, NUDT21, RPSA, DUT, SPTBN1, RUVBL1, GDI2, PDIA4, GNG12, HNRNPU, SDHB, ATP1A1, PRPF4, DNM1L, PTGES3L-AARSD1, U2AF2, GALK1, HNRNPF, DDX46, ACTB, CCDC47, PARK7, KRT14, RPS28, PDIA6, RPL23A, TUBB4B, DDX39B, CCT3, C1QBP, SND1, UGGT1, TPI1, TARS1, EIF2B5, WDR82, RPL31, PDCD6, CAD, TSG101, AMOT, H2AC19, IMMT, RPS24, ATP5F1C, TAF10, EIF3F, PNP, NDUFS3, PDHA1, TARDBP, SETD3, PCBP1, GOT1, PFDN2, PRKCSH, GAA, OAT, ARHGDIA, SLC25A5, H2AC25, MTA1, SNRPE, GEMIN5, NUCLEOLIN, RAN, ACTBL2, LUC7L3, FLNB, CCT8, TUBA1A, RFC5, GRWD1, IARS1, CNOT3, CLTC, PSMC5, SNRNP200, NUP210, RARS1, MFAP1, AFG3L2, MCM2
